Paper: PMC6590500
Gene lists read by software from the paper's tables and supplementary files (Rummagene). Names were converted to human gene symbols, whatever the organism studied; row order is not kept.

Column: IJC-144-1331-s006.docx-0-Gene_Symbol
Caption: treatment with bevacizumab as compared to isotype IgG treated U87MG cells (Supporting Information Table **S1**)  Supplementary Table S1. Overlap of bevacizumab‐modulated genes with hallmark gene sets  Click here for additional data file
Genes (23): ANKH, CCN1, COL15A1, COL3A1, CPE, CXCL8, DHRS3, IGFBP7, KLHL24, LAMA4, LPAR1, LRRC15, LUM, MAFB, NID2, OLFML3, PDGFRB, PTGES, SPARCL1, TGFB1, TGFB3, THBS2, TMEM45A
